Paper: PMC3634121
Gene lists read by software from the paper's tables and supplementary files (Rummagene). Names were converted to human gene symbols, whatever the organism studied; row order is not kept.

Column: v1.xml-Table_1-Gene
Genes (7): CCND3 CDKN2A KRAS ARID1A RB1 BRAF TP53
